Paper: PMC10257292
Source: Rummagene, which extracts columns of genes from supplementary tables. Genes are given as human symbols even where the study used another organism, and not in the table's order.

Column: 12014_2023_9411_MOESM2_ESM.xlsx-S5-Additional_file_2_Table_S5_Serum_proteins_and_their_full_names
Caption: (predict)", "serum protein biomarkers", and "outcome parameters". All keywords are listed in (Additional file **2**)  Additional file 2. An excel file including Table S1. Search strategy. Table S2. Studies associated with autoantibodies (References of Fig. 2). Table S3. Studies associated with serum proteins other than autoantibodies (References of Fig. 3b and Fig. S1). Table S4. References of Fig. 4. Table S5. Serum proteins and their full names
Genes (150): A1BG, A2M, ABI3BP, AGT, AHSG, AMBP, ANG, APMAP, APOA1, APOA2, APOC1, APOC3, APOE, APOH, APOM, AZGP1, B2M, BIRC5, C1R, C3, C4A, C4B, C5, C6, C7, C8A, CA2, CCL1, CCL11, CCL17, CCL18, CCL19, CCL2, CCL20, CCL22, CCL27, CCL3, CCL4, CCL5, CCL7, CFH, CFI, CFL1, CHGA, CHI3L1, CLU, COMP, CP, CPB2, CPN2, CRP, CX3CL1, CXCL10, CXCL11, CXCL12, CXCL13, CXCL5, CXCL9, DKK1, EGF, F2, F5, F7, FBN1, FGA, FGB, FGF2, FGG, FN1, GC, GSN, HBB, HGF, HP, HPX, HRG, HSPG2, IFNL1, IL10, IL11, IL13, IL15, IL17A, IL18, IL2, IL22, IL27, IL34, IL4, IL5, IL6, IL7, IL9, ITIH1, ITIH2, ITIH3, ITIH4, KNG1, LAIR1, LBP, LCAT, LEP, LRG1, LRP1, MASP2, MBL2, MIF, MMP1, MMP3, MMP8, MPO, NGF, ORM1, PF4, PLG, PON1, PPBP, PROS1, PZP, RBP4, RETN, S100A12, S100A8, S100A9, SERPINA1, SERPINA3, SERPINC1, SERPIND1, SERPINE1, SERPING1, SH3BGRL3, SH3BP2, SPARC, SPP1, TAGLN2, THBS1, TIMP1, TNFRSF11B, TNFRSF1A, TNFRSF1B, TNFSF11, TNFSF13, TNFSF13B, TNFSF14, TPM3, TPM4, TTR, VCAM1, VEGFA, VTN
